Paper: PMC3434186
Gene lists read by software from the paper's tables and supplementary files (Rummagene). Names were converted to human gene symbols, whatever the organism studied; row order is not kept.

Column: pone.0042469.s004.docx-0-Genes
Caption: gene-specific primers for PPAR-gamma, eNOS, AT1 and AT2 (sequences available on supplemental data online, **Table S2**)  Primers sequences for quantitative polymerase chain reaction (DOCX)  Click here for additional data file
Genes (5): AGTR2 HPRT1 NOS3 PPARG YWHAZ
